Source: Rummagene, which extracts columns of genes from supplementary tables. Genes are given as human symbols even where the study used another organism, and not in the table's order.

Genes (588): ABCA1 ABCA5 ABCG2 ABHD12 ABRACL ACADSB ADA ADAM22 ADD3 ADGRB1 ADGRG1 ADGRG6 ADORA2B ADRB1 AEN AGFG2 AGO4 AGR2 AIMP2 AJUBA AK4 AKAP12 AKAP5 AKT3 ALCAM ALDOC ALG3 ALPG ALPP AMIGO2 AMOT AMOTL1 ANGPTL4 ANK3 ANKRD33B ANKRD6 ANKZF1 ANO5 ANPEP ANXA8 ANXA8L1 ARFGEF3 ARHGAP18 ARHGAP26 ARHGEF26 ARHGEF37 ARL10 ARLN ARMC6 ARMCX3 ARPIN ARRDC3 ARSI ATOH8 ATP2B4 ATP9A AUTS2 AXL B4GALNT3 B4GALT6 BACE2 BASP1 BBX BCAR3 BCAT1 BDNF BHLHE40 BIRC3 BMPR2 BNIP3 BNIP3L BTD BTG1 C1orf226 CACNA1D CACNB4 CADM1 CALM1 CAMK2A CAMK2N1 CCDC86 CCDC9B CCL2 CCL28 CCL5 CCM2L CCN1 CCN2 CCNB2 CCNG2 CCNYL1 CD24 CD34 CD59 CD82 CDCA7L CDH1 CDH18 CDH3 CDK14 CDK15 CDK6 CDS1 CES1 CFAP96 CGNL1 CHAC1 CHD2 CHST11 CKMT1A CKMT1B CLDN1 CLEC2D CLMN CLTB CNTNAP3B COBLL1 COL12A1 COL16A1 COL21A1 COL26A1 COL3A1 COL4A1 COL4A2 COL5A1 COL5A2 COLGALT1 COPS7A COTL1 COXFA4L3 CPA4 CRACD CRIM1 CRISPLD2 CSDC2 CSF1 CTPS1 CTPS2 CTSB CTSC CTSD CTSH CXXC4 CYBRD1 CYP2U1 DCTPP1 DENND11 DEPP1 DEPTOR DHX32 DISP2 DIXDC1 DLG3 DPY19L2 DRD1 DSEL DSP DUSP14 DUSP5 DUSP6 DYNC2I1 EDIL3 EEIG1 EFEMP1 EFNB1 EFR3B EGFLAM EGLN1 EHD1 ELOVL2 ENC1 ENO2 ENPP1 EPB41 EPCAM EPHA2 EPHA7 EPHX1 ERAL1 EREG ERG ESRP1 ESX1 ETV1 EVI5 EYA2 FADS1 FADS2 FAM117B FAM13A FAM169A FAXC FBXO32 FHL1 FKBP1A FKBP1C FLNA FOSL1 FOXL1 FOXM1 FOXN3 FRMPD3 FRRS1L G6PC3 G6PD GAB1 GABARAPL1 GABBR2 GADD45A GATM GJB2 GJB6 GLUL GNAO1 GNG4 GNG5 GPR155 GPRC5A GPRC5B GPRIN2 GPX3 GRIN2A GSAP GUCY1A2 H1-0 HAPLN3 HECW2 HEG1 HES1 HGH1 HILPDA HMGB3 HNF4G HOMER3 HOOK1 HS6ST2 HSPA2 HSPB8 HTR1B HTR1D HTRA1 ICAM1 IFFO2 IFITM1 IFT70A IFT74 IGF2 IGFBP4 IL15RA IL32 INSIG2 IRAK2 IRAK3 ISG20L2 ITGA3 ITGA5 ITPKB ITPR1 KAT6B KCNB1 KCNH7 KCNIP3 KCNJ2 KCTD12 KDM3A KIAA0319 KIF20A KIF5A KIRREL1 KLF12 KLHL13 KLHL15 KLHL23 KLHL24 KRT18 KRT80 L1CAM LAMA3 LAMA4 LAMB1 LAMC2 LDHA LGR5 LHX1 LIPG LLGL2 LONRF3 LOXL2 LPAR3 LRP4 LSAMP LTBP1 LYPD6B MALL MAP2K6 MAP3K14 MAPRE2 MARCKS MAST4 MATN2 MDFIC MDGA1 MEGF6 MET MFGE8 MFSD6 MGAT3 MITF MMP2 MMP7 MNMIP1 MPP1 MPZL2 MSTO1 MSX2 MT-CO3 MTSS2 MUC16 MX1 MXI1 MXRA5 MYH15 MYLK MYO5C MYPN NALF2 NARF NAV1 NCEH1 NDRG1 NEK9 NEO1 NFATC2 NFKB2 NIBAN2 NLGN1 NOL6 NOMO1 NPC2 NPR3 NPTX1 NPY4R NREP NRG1 NTN4 NUAK2 NWD1 OLFML2A OLR1 OXA1L P3H1 P3H2 P4HA1 PAFAH1B2 PAG1 PALLD PARM1 PCDH1 PCDH7 PCDHB10 PCDHB13 PCDHB16 PCDHB8 PCLO PCMTD1 PDCD4 PDK1 PEAR1 PECR PFKFB4 PGK1 PHF19 PIMREG PISD PITPNC1 PLAGL1 PLAT PLAU PLCD3 PLEK2 PLEKHA1 PLEKHA5 PLEKHG1 PLK1 PLK2 PLOD2 PM20D2 PNMA2 PNRC1 PODXL POLR1E POP1 PPFIA4 PPM1E PPM1K PPP1R3C PPP2R2B PRDX1 PRICKLE1 PROS1 PRPS1 PRXL2A PSMB2 PSMC2 PSMC4 PSMD11 PSMD3 PTCHD1 PTDSS1 PTPRJ PYGO1 QPRT RAB11FIP4 RAB35 RAB42 RABGAP1 RAMP1 RAP1GAP2 RAPGEF5 RBM43 RBM47 RBPMS RET REXO2 RFLNA RGL1 RGS2 RHBDL2 RHOB RHOBTB1 RHOG RLF RNF128 RNF144A RNF144B RNF150 RNF180 ROR1 RORA RP1L1 RPS6KA5 RRAGD S100A11 S100A16 S100A2 S100A3 SASH1 SAT1 SCD SCD5 SCIN SCNN1B SDC4 SEMA3E SEMA3F SEMA7A SERINC2 SERINC5 SERPINE1 SFMBT2 SFRP1 SFXN2 SGK1 SH2B3 SH3BGRL2 SH3RF2 SHISA2 SHISA3 SHROOM3 SIGMAR1 SIPA1L2 SKIL SLC15A3 SLC1A5 SLC25A22 SLC25A39 SLC2A1 SLC2A8 SLC35B1 SLC35F6 SLC35G2 SLC38A11 SLC3A2 SLC44A1 SLC48A1 SLC5A6 SLC6A6 SLC7A5 SLCO2A1 SLCO3A1 SLIT3 SMAD9 SMPD1 SMPD2 SORBS2 SOX4 SPARC SPATA13 SPOCK1 SPTBN5 SRGN ST3GAL2 ST3GAL4 ST6GAL1 STAC STARD4 STC1 STC2 STEAP2 STK33 SUGCT SV2A SVIL SYBU SYNE1 SYNE3 SYNPO SYT9 TAP1 TCAF2 TCEA3 TCP11L2 TDRD5 TESK1 TF TFAM TFCP2L1 TFPI2 TGFA THBS1 TIMM10 TINAGL1 TMED3 TMEM255A TNFAIP2 TNFRSF12A TNFRSF19 TNFRSF1A TNFRSF1B TNFRSF21 TNIK TNRC6B TOE1 TP53INP1 TPPP3 TRIM16 TRIM47 TRIP13 TRPS1 TSC22D3 TSPAN4 TTC21B TTYH2 TUBA1C TUBG1 TUFT1 UNC13D UNC5C UPP1 USP53 UTP4 VASH2 VDR VEGFA VGLL3 VWA5A WDR17 WDR77 WIPF1 WLS WNT10A WNT6 WNT7B XKR7 ZBED6 ZCCHC24 ZMAT1 ZMYM2 ZNF160 ZNF221 ZNF264 ZNF404 ZNF468 ZNF488 ZNF618 ZNF711 ZPR1 ZYX
Column: mmc2.xlsx-Sheet1-Unnamed_1
Caption: as the most highly upregulated gene in HOXC6 shRNA-expressing PANC1 cells (Figure S6A and **Table S2**)  Table S2. Differentially regulated genes identified from RNA-sequencing analysis of HOXC6 shRNA-expressing PANC1 cells, related to Figures 3 and 4

Genes (304): ABCE1 ABTB3 ACACA ACTB ACTRT3 AHSA1 AKNAD1 ANAPC7 ANKRD16 ANPEP ANTXR2 ANXA5 AP1M2 AREG ARHGAP4 ARL8B ARMC5 ARMC6 ASNSD1 ATG16L1 ATPSCKMT AXIN2 B3GNT7 BAMBI BCCIP BCL7C BEGAIN BMP2K BMS1 BOP1 BRD9 BRMS1 BZW2 C6orf132 C8orf33 CACYBP CAPN15 CCDC107 CCDC40 CCT2 CCT4 CCT6A CDV3 CENPT CFAP20DC CFAP298 CFAP46 CHSY1 CHUK CLTB CLUH CNNM1 COL6A1 COL7A1 COPS9 CRABP2 CRELD2 CRISPLD2 CRPPA CRY1 CSNK1D CTPS1 CYTH4 DCPS DDHD1 DDX5 DDX54 DGCR8 DHCR7 DHRS9 DHX37 DNAJA1 DNAJB1 DNAJB11 DNAJC2 DNTTIP2 DUS3L DYNLL1 E2F5 EARS2 EFNB2 EGR1 EGR2 EIF2B1 EIF3G EIF5 EIF5A EMILIN2 EML1 EMP3 ENTPD7 ENTR1 EPM2A ETS2 EVA1C EWSR1 EZR FAAP100 FAM107B FASN FERMT1 FKBP4 FLNB FSCN1 FSCN2 FTSJ3 GBE1 GEMIN5 GFER GJB2 GOLIM4 GPR157 GRAMD2B GRSF1 GRWD1 GSPT1 GTF3C6 HAPLN3 HARS1 HGH1 HMGCS1 HNRNPAB HNRNPU HOMER3 HPDL HSPA1L HSPA4L HSPB1 HSPD1 HSPH1 HTATSF1 IFFO2 IFT57 ILKAP INTS10 IPO13 IPO4 ITPKA JCAD KANK1 KIRREL1 KITLG KPNA1 L3HYPDH LAMC2 LANCL2 LETM1 LPAR1 LRRC47 LRRC59 LSG1 LTV1 LUC7L LYAR MAGED1 MALL MANEAL MAPKAPK3 MAPKBP1 MBOAT2 METTL1 MLKL MLPH MOK MPND MPV17L2 MRPS18C MRPS26 MSMO1 MT-ATP8 MT-ND3 MT-ND4L NAPA NCLN NCOA5 NDUFB6 NECTIN3 NEIL2 NF2 NLE1 NOL7 NOP56 NRARP NSDHL NSMAF NSUN2 NTSR1 NUCLEOLIN NUS1 ORAI1 PDCD6 PDCL3 PDE4B PDGFB PDSS1 PEX5 PFDN5 PGAM5 PGBD2 PHETA1 PHF8 PHLDB2 PITPNB PLCH2 PLCXD1 PLEC POGLUT1 POLR1A POLR3H PON2 PON3 POP1 PPARD PPM1F PPME1 PRMT5 PRPF38A PRSS23 PSMD6 PSTK PTDSS1 PUS7L RAB11FIP3 RAB8A RAC2 RALGAPA1 RAN RASA3 RASD2 RBM19 RBM3 RBM6 RDH11 RFLNA RNASEH1 RNASET2 RNPS1 RPL14 RPL36AL RPS6KA4 RPUSD4 RRBP1 RRP1 RRP1B RXYLT1 SCD SDF2L1 SEH1L SENP3 SH3KBP1 SHQ1 SLBP SLC10A3 SLC2A6 SLC35B1 SLC38A12 SLC41A1 SLC44A4 SLC46A1 SLC5A6 SLIRP SLX9 SNRPF SNX19 SPINDOC SQLE SRSF7 SSR1 STARD4 STEAP3 SULT2B1 SURF2 SYNCRIP TAX1BP3 TBC1D4 TBL3 TBX3 TEX2 THADA TMED10 TMEM18 TMEM97 TMEM9B TNC TNS4 TOMM40 TRAF3 TSR1 TUBB6 TXNDC15 UBB UBTF UBXN11 URB1 UTP20 VPS35L VTI1A WDR35 WLS WNT11 XPO6 ZHX3 ZNF341 ZNF354C
Column: mmc5.xls-PANC1_AsPC1_up_common_genes-Table_S6_Differentially_regulated_genes_identified_from_RNA-sequencing_analysis_of_MSK1_shRNA-expressing_PANC1_and_AsPC1_cells_Related_to_Figure_4
Caption: deregulated in both PANC1 and AsPC1 cell lines after MSK1 knockdown (Figure S8A and **Table S6**)  Table S6. Differentially regulated genes identified from RNA-sequencing analysis of MSK1 shRNA-expressing PANC1 and AsPC1 cells, related to Figure 4

Genes (322): ABHD4 ACBD4 ACCS ADAM22 ADGRB1 AFAP1L1 AGAP2 AGO4 AKNA ALG10B AMT ANKRA2 ANKRD11 ANKRD44 APBB1 APH1B APLF APOBEC3D APOL2 AQP7 ARHGEF10L ARHGEF16 ARL13B ARL4D ARRDC2 ASIC3 ATG13 ATP1A3 AVIL AVPI1 AZIN2 BCAT2 BCO2 BIRC3 BLTP3A BRSK1 BSPRY BTBD2 BTBD8 BTN3A1 BTN3A2 BTN3A3 C12orf60 C1orf115 C20orf96 C9orf40 CALCOCO2 CAMSAP3 CAPS CASS4 CCDC28A CCL28 CD22 CDK18 CENPQ CEP120 CIART CLDN1 CMTM3 CPT1C CREBRF CYP1A1 CYP26B1 DAPK2 DDX60 DHRS2 DHRS7B DIAPH2 DIPK1A DMC1 DMRTA1 DMTN DNAJC18 DOC2A DOK1 DPYD DRC10 DUSP9 EAF2 ENPP4 EPB41 EPOR ERFE ESAM ETV5 EXOC3L4 FAHD2B FAM161A FBXO32 FCGBP FCHSD1 FOXF2 FOXN3 FOXO6 FZD3 GABARAPL1 GAL3ST4 GALNT6 GATA3 GBP4 GCC2 GCH1 GCLM GIMAP2 GINS3 GKAP1 GLI1 GLI4 GOLPH3L GPC2 GPR160 GRAMD1C GRHL1 GRTP1 GSDMB GSTA4 GTF2IRD1 HBP1 HDAC5 HECW1 HES7 HINT3 HIP1R HS1BP3 HYKK IFI35 IFIH1 IL15 IL1RAPL1 INSR IRAK2 IRF1 IRF5 IRF7 IRS2 ISG15 ITGB8 ITM2C KCNQ4 KLHL24 KLHL26 KLHL29 KNDC1 KREMEN1 LAT2 LBH LCOR LOXL4 LTB LURAP1L LYPD5 MAP2 MAP2K6 MEIS1 MEIS2 MERTK METTL4 MLXIPL MSANTD1 MT1E MT1M MT2A MX1 MYO7A NATD1 NCK2 NDRG4 NEBL NEURL3 NFIB NPAS1 NR1D1 NR1D2 NR1H3 NSUN3 NT5C3A OASL OBSCN OCEL1 OCLN OSGIN1 OXCT1 PAK1 PAPSS2 PARP11 PBXIP1 PCED1B PCMTD1 PDLIM5 PER1 PEX11A PIP4P1 PIP5KL1 PKN1 PLA2G6 PLAAT4 PLAC1 PLCD1 PLCG2 PLD1 PLEKHG1 PLIN4 PLLP PMAIP1 PML PMM1 POT1 POU2F1 PPCDC PPM1K PPM1M PPOX PPP1R1C PPP1R3B PPP2R3A PRRG4 PRSS12 PRSS16 PRTFDC1 PSTPIP2 PTPDC1 RAB11FIP4 RAB27A RAB29 RAB33B RAB3IL1 RAB8B RAD51 RAD51B RADX RAP1GAP RAVER2 RBM43 RCBTB1 RCN3 REPS2 RETREG1 RGL3 RHEBL1 RINL RND1 RNF157 RNF223 RPS6KA2 RPS6KA5 RRAGC SALL4 SCAMP5 SCARF1 SCN1B SECTM1 SEMA4F SENP8 SEPSECS SGCE SGTB SH2B2 SIRT5 SLC12A6 SLC15A3 SLC25A41 SLC27A1 SLC41A2 SLC43A1 SLC44A2 SLC67A1 SLC7A7 SLFN5 SMCO4 SNX24 SP4 SPINT1 SPNS3 SQSTM1 SRCIN1 SSH2 STARD9 STK26 STYK1 SWAP70 SYTL1 TBC1D5 TBL1X TBL1XR1 TCEANC2 TCP11L2 TEF TIPARP TLR3 TMC6 TMEM144 TMEM229B TMEM52 TMEM9 TNFRSF14 TNFSF13B TNIP1 TRABD2A TRANK1 TRPC1 TSSK6 TTC33 TTC39B TUBA4A UBE2L6 ULBP2 ULK1 UST VPS13C WDSUB1 WIPF3 ZBTB10 ZDHHC11 ZFAND6 ZFP90 ZNF391 ZNF396 ZNF441 ZNF467 ZNF516 ZNF711 ZNF823
Column: mmc5.xls-PANC1_AsPC1_down_common_genes-Table_S6_Differentially_regulated_genes_identified_from_RNA-sequencing_analysis_of_MSK1_shRNA-expressing_PANC1_and_AsPC1_cells_Related_to_Figure_4

Paper: PMC10694669
